Paper: PMC2672152
Gene lists read by software from the paper's tables and supplementary files (Rummagene). Names were converted to human gene symbols, whatever the organism studied; row order is not kept.

Column: v1.xml-Table_1-Unnamed_0
Genes (12): PBX1, WFS1, CAMK2A, NFATC1, EGFR, NFKB1, PAX6, CHGA, CACNA1D, FGF2, HNF1B, FOXA3
